Paper: PMC6497865
Gene lists read by software from the paper's tables and supplementary files (Rummagene). Names were converted to human gene symbols, whatever the organism studied; row order is not kept.

Column: dmso-12-377.nxml--Primer
Genes (7): CXCL8 ENPP3 FGF2 GAPDH KIT TNF VEGFA
